Paper: PMC12222210 (part 4 of 5)
Source: Rummagene, which extracts columns of genes from supplementary tables. Genes are given as human symbols even where the study used another organism, and not in the table's order.

Column: Table_1.xlsx-S9-Unnamed_24
Genes (1191): UBXN4 VASN KBTBD6 DDO TTC23 C16orf46 ERI3 OBSL1 PITHD1 CACNA2D2 POLB SHC1 LOXL3 BLCAP RC3H2 PCDHB3 PPP1R3E EXD1 NPY HIGD1B CABP7 ITGAL LPP CDC123 TMEM248 CPSF4L MKRN1 BTBD1 CCNI PDCD2 MUCL3 B4GALNT3 RUNDC3A SH2D3A NUTF2 IQSEC1 LBP MRPS25 SERPINB13 ALDH6A1 TXNDC11 INTS1 SLC5A5 CNTROB OPRK1 MAPRE2 OPN4 GALR2 B4GALT5 C19orf53 FAM168B SHCBP1L GPAT2 ZRANB3 FOXJ1 RPGRIP1 LZTR1 DUSP3 EEF1AKMT4 RNF6 MTFP1 WHAMM FCMR FASTKD3 HTR2B TMEM132B SCN1B SLC25A12 ATP5MC3 OTUD1 IFT80 FN1 TIPE1 LIN7B TMCC2 ATG2A PDCD2L RETREG1 DNAH17 OR1B1 OCEL1 SNRPN IMPDH2 TMEM81 ERLEC1 ZMIZ1 SNAPC1 LARP4B RCN1 SHD TMEM63B TBCEL-TECTA SIGMAR1 GULP1 TDP1 DGKH RBM5 HNRNPH1 TEP1 ABCC6 HDAC2 ABCC8 MAPK8IP1 COMMD3-BMI1 AMER2 VMP1 PGP FDXACB1 MATN2 CC2D2B SELPLG KRTAP10-2 SRM ITGB1BP1 SCNN1B LKAAEAR1 TPD52L3 CASR HIPK2 APC2 PLEKHM1 TLCD5 IGFBP7 TAC3 AK1 CD5 TEDDM1 ZNF521 LAMTOR4 FYN MRAP HSPA12B RPS6KA5 SUPT3H PFKFB3 DMXL2 ATP8B4 KDSR TGFBR3 SOX12 ZBTB49 RAB11FIP2 XPO5 DGCR6 FZD10 MYH10 CSF2 ABCG1 MYBPC2 SAG MECOM SIRAL1 MDK LRRC71 STAT1 EIF4A3 USP17L10 FNDC1 PPP1R16A KLHL7 LGALS9 PMPCA PSPN TATDN1 CLIC3 GDI2 MYL3 AMN1 AGAP3 ARHGEF39 GUK1 POLG2 GPATCH4 ADAMTSL1 GUCA1A EDNRA ZMYM5 C1QL1 NEMP1 HYAL2 FLG MIB2 DHRS4L2 TMEM271 LYNX1 PTF1A HOXD3 NPPB INSIG2 EHD2 CCDC174 TTLL5 MUC5B TRA2A ABHD12B CLCC1 ACACB MTCL2 MRPS34 PTRHD1 BAK1 KCNH2 CHST3 WDR93 KIRREL3 POLE RBM33 SZRD1 ZC2HC1C ANKS6 RNF111 SMG7 SPDYE14 PLAA KDELR2 YIPF7 BLACAT1 SKIL ELL2 RAB13 IAH1 PTGES3L KISS1 TTC31 PYGL PECR CASP10 NSF HIP1 FKBP5 GOLM2 SUMO1 HPS5 CRB3 KRTAP21-2 GNAL SERPINA10 PHB2 FAM228B ARL2 DISP3 NPBWR2 TOR1B MBIP EEF1A2 GIT2 NRDE2 CAMK1 NUDT4 INTS14 CYP11A1 METAP1 CLPP TRIM41 DEFB127 ZNF16 GRK5 CENPS-CORT SUGP2 MDH1B H1-1 POLR1C ENPP5 RNF157 PPARD CABIN1 MBD5 GOLGA6A SLC22A5 HUNK KIFC2 C21orf58 TMEM25 AOC3 RPS10-NUDT3 KRTAP5-5 FGD5 GFRA4 RCOR1 LHFPL3 STPG1 TMA7 VWA3B SEMA7A TRMT11 CLTC HSPA13 CABLES2 CMIP COL27A1 SPN ZBED6 EEF1AKMT4-ECE2 CTAGE1 FOXN3 IGFBPL1 TMEM53 TEX52 ADGRA2 ARL1 CHCHD10 ODF1 CFAP46 ZNF622 NIPAL4 CRIP1 FAM246B LYRM4 PCDH1 CX3CR1 DERPC DCPS FOSL1 CIBAR1 SPTAN1 POLR2E GPHB5 TMPRSS13 CUL3 LRRC3 NECAP1 DEFA1 AGRN WWC2 STARD4 ARMC12 NECTIN4 FAM110A SLC44A4 GPHRA F2RL2 E4F1 USP17L8 GARRE1 IL15RA TCOF1 ATXN7L1 CLEC4E SLC2A4 M1AP ISY1 TPSAB1 PATE3 LRRC36 SLCO1C1 HRAS NT5M BMAL1 PLEKHA1 SPIRE2 ERLIN1 OR4F16 SSTR4 ANKRD28 SEPHS1 MRTO4 MSANTD2 SNX29 P4HB DNAH10 PIGN GCNT4 KCNIP4 ADD2 PPP1R14B SERPINB2 HDAC5 EMP3 AGK CPXM2 RASAL1 SYCP2L USP17L3 AIF1 HCFC1R1 SLC2A3 PLEKHG4B IL23A ACBD4 NR2F1 GDPD4 ZNF474 POTEI ABCA6 PAQR4 UEVLD ACAP1 ESCO2 ZNF629 TP53INP1 POLR2J HAS2 IMMP1L CYB5R1 SLC25A2 TTC17 VPS11 PURA SOX18 C2orf68 PIGR MCF2L2 VWA5B2 BPIFB1 FBXL16 FCGR2A C17orf58 CFAP53 TSC1 GMPPA CST9L FNBP1L LYG2 SPRR2F ZNF775 PTPN6 CRIPT AKAP9 SPAG9 USP17L27 CCDC15 CPNE7 GSTZ1 CMKLR2 KLK15 ANGPT2 RHBDL3 NUP50 SPATA1 PABPN1L EIF2B4 PLAC9 CPNE6 TBC1D16 TMEM272 ATL1 CAMKMT ZSCAN29 URB2 FTCD SPNS1 CCIN TNFAIP3 RNF139 FEM1A RINT1 SLC4A2 NPY1R CCNE2 TLCD3B TAF11L5 SHC3 RPAP1 MST1 ANKRD34A TRAM2 ATG101 IL4 TLCD3A TIGD1 ZNF76 VAX2 MAPK12 MCCC1 SOD2 IRGQ PCDHA6 HIC2 PPP2R2C EEF2 MESP2 PRM2 NXPH3 LAMP5 ZNF117 NAT10 VAV3 ZBTB46 TMEM191B RASSF1 ZBTB4 SMARCAL1 MMP12 ZBTB7C OMP FBXL6 IL19 CAAP1 GSTA2 TRMU ABCC11 BNC1 PPY CC2D2A SANBR CDIP1 TTC39C GNG4 ACTG2 DAZAP1 OGFR SLC5A3 PPFIA4 PIH1D1 MPZL3 PVR C2CD4D MPP3 EXOC1 CD38 NXNL1 KCNN1 GBA3 C15orf40 DOCK9 AOC1 ELOA2 NKX1-2 C9orf78 PAK6 ARMS2 TM6SF1 TLE6 RSRC2 MAD2L2 INAVA SERPINF1 RHCE SPEG KRT84 INSL3 MARCHF7 ATG13 REM2 KDM4C FBXO32 MAB21L2 SELENBP1 TTLL4 GAA MTRR GTF3C6 ZNFX1 CD47 FOXM1 AKAP11 CYB561D2 KCNH6 DDX43 SIN3B UQCC5 LLGL1 ADH5 PCDHB11 TFDP2 SP1 NFATC1 TRIM47 SOX15 DEFB4A GXYLT2 TBC1D20 TUBGCP4 FAM131C SNORC DCTN5 GAK CPAP HDDC3 OC90 MAS1 SLC17A7 COX6A2 RARB NECTIN1 ME1 CNBD2 WDR86 CCR3 RPL8 AMD1 CLEC4A ACOD1 CYTH4 SBF1 RNASEL HAUS6 OR2G6 PACS2 ABRAXAS2 PCDHGA10 GNAQ KRT4 SLC44A1 DAB2 PPP2R3A FXYD4 KRTAP26-1 LILRA5 LCN9 LSM2 TOP3A DEFA5 CEP89 AK3 SRC EN1 BTBD16 ADRA1B CTDSP1 PRM1 C8orf74 MEAK7 CCDC54 BRI3BP PRMT3 THNSL2 PRKAR1A NICN1 ZMIZ2 ZDHHC21 ARB2A MTF2 ZNF519 GATAD2A SLC35D4 SLC25A36 FOXA2 CFAP97D1 QDPR PPP1R26 TFCP2 MSMP NPTX1 TMCO6 TMC4 AGXT KIAA1549 SNX18 BPIFB2 CASKIN2 PROK1 GJA3 AGO3 TIPARP SPC25 FAM120B WNT7B KRTAP6-1 CCDC9B PIPOX TCTN2 PVALEF TMEM229B PCDHA10 PDLIM3 MFSD11 ADCY8 SIX3 FHL3 FAM47E-STBD1 CCDC77 TOM1L2 AP1AR NPIPA1 ARSG GZMA CPD GREP1 GP6 HBS1L LPL AIFM2 LTF RNASEH2C MEIOB OS9 CST4 MGAT4A USH1C OR4C3 CGB5 NAV2 ELP2 BUB3 CD300C SPTY2D1 HOXD11 CETN1 PRR3 PRPF8 NR1D2 RAD23A KRTAP11-1 POLRMT PRAG1 OTUB1 LMAN1L PTPRA PRDM1 ACVRL1 NPRL3 FEM1C GCGR SLC25A46 EPB41L1 VGF ZNF404 TAOK1 ADAP2 ITGA4 CDC73 SLC35A4 FAM161A KRT3 WDR41 CPEB3 PCDHB5 OPCML ATAT1 FAM86B1 NOA1 AHNAK2 DUSP11 MLLT1 PISD WTAP ADH1C TREM1 SPIB LCE3C DNTTIP2 PCSK7 CPSF3 NEDD4L ZNF30 RPL7L1 CDCA7L BPIFA3 ELP4 CYP3A5 BNIPL NIBAN2 NOCT PCDHA8 GSTA3 SASS6 GSE1 ITGB7 SLC25A30 OR8B3 ZNF609 SYCE1 COP1 S100A9 STAU1 CCZ1B CCN4 PCDHGA3 DEFB130A LPGAT1 KLHL21 RDH16 SMARCA2 OR2C3 OBP2A CASP6 AKT3 MROH7 CIAO2A ACTR1B WDR24 EIF3I CDC16 LPCAT3 FN3K OXA1L FOXQ1 FAM209B TMEM237 C1QTNF1 CLK3 TULP3 LRRN1 DIRAS1 NAT9 DPEP2 SCRT2 GINS2 RNF220 MYO9B TPTE2 OR1Q1 ALG3 MALL PITX1 CFAP119 DPH2 TAF4 DLL1 UBE2L5 RP1L1 NOL6 LRRCC1 SPEM2 XRN1 CACNB4 OTOA ZNF517 SF3B5 MTA1 CSNK2B MPHOSPH9 TOMM40L HSD11B1L RAPGEF3 YWHAZ H4C5 CYTH3 SERPINB5 P3R3URF BCS1L PLEKHD1 CELF3 H3C6 KICS2 GTPBP8 HBP1 TMEM106A DNAI2 LCE6A SPMAP2 GOLGA8K ARID5A TECTA NWD2 FABP1 GRHL3 BAP1 RACK1 SLC47A1 GLIPR1L2 MAST2 IL11RA SLCO5A1 PRR23D1 FZD5 NDUFB2 UBL3 PHACTR2 IFITM1 AARD MANEAL NHERF2 LTBR EFCC1 SRGN AURKAIP1 FLOT2 FSCB CHRNB2 RBP5 PGLYRP3 TNNI1 ZNF318 LYPLA2 ZNF394 HSPA1L GPIHBP1 EXOC3L1 FARSA INSYN2B GHRL CDCA3 IL4I1 FTCDNL1 MR1 CYP2E1 MYNN ST7 RNF207 ARHGDIA OR1D2 SAV1 DENND11 CLEC10A NAXD SLC34A1 NALCN C2CD4C RGS19 TPST1 RHOBTB3 SLC38A2 CNTN4 APIP DNAJB5 ZNF575 SV2C PECAM1 RBM44 TRAF4 MUC15 RALGAPA2 ZACN SLC22A16 ECM2 C16orf90 CHST13 SLC17A2 BAIAP2 CLCN1 GMPPB SERPINC1 AKR1C8 SLC16A6 RGS18 MRPS22 CALR3 AGRP SNX32 VPS33B DUSP18 MYH2 KRT1 TNRC6B MTHFD1L MTG2 NR1I3 GNA12 FBXO42 EHBP1L1 SLC66A3 ICAM2 ASH2L GNLY NTMT1 NME4 ASPN ME3 OR10K1 SPP2 CD8B2 POU2AF1 VPS53 OLA1 ZFR2 SEC14L3 CD109 PTGDR2 KRR1 HYAL4 CAPN15 POLE3 KLHL30 SLC12A9 SLC39A14 TYMP LRWD1 AGPAT5 STRIP2 FLRT1 PRSS1 DNASE1L2 SPDYC CTXN3 GRIN1 NOTCH2NLR USP17L19 SAXO2 SPDYE18 BLM PEAK3 RIC8A OPALIN SELENOS THPO CDC42BPG POMP ORC5 SSBP3 TIMM17A SNIP1 TGFBI XRCC2 COL6A2 RPS11 GNPDA2 NEU1 RAD52 SH3PXD2B SPATA31E1 FGB NEK3 ITPKA MAN1C1 SMAD2 PRRX2 TMEM167A GPRC5C JMJD4 TPCN1 SPINK4 PTPRN2 LSM6 RCC2 TRAPPC14 TMEM80 ASCC1 UBR5 NKIRAS1 BORCS8-MEF2B ZNF263 SLC38A4 ANKS1A PRKCZ SFT2D2 SMIM12 SERPINA6 MOGS ENTPD8 TEAD4 SYDE2 RFX8 BORCS8 ATAD2B NAV3 CHRNA4 CATSPERQ NKX6-2 PATE2 FMNL2 PIGG FAM90A5 OR4N5 H3C1 CFL1 OR2S2 UTP11 SERPINB4 TRAM1 PRSS36 CEP85 SYNE2 FAM169A SHQ1 TMUB1 INTS7 BTNL8 CRH HMX3 DPEP2NB SMARCB1 SPATA45 GLDC LHFPL4 KLHL12 ARL8A IDO2 MC1R DHRS9 NHLRC4 TPTEP2-CSNK1E BCR SEPTIN1 CDH24 IL22RA2 ERVMER34-1 NRIP1 SDCCAG8 TTC36 SYNJ2 LRRFIP2 MED27 TMEM214 TMEM243 IL17D F7 IDH2 CERS2 H1-10 RNF212B SDR42E2 BAG6 GTPBP2 SPATA2 BTG4 SYCP2 LPAR3 SLC38A9 SRBD1 CRKL BARD1 MIEF2 NACAD ANGEL2 RHOJ LRP8 CCDC92B S100Z PTGR2 THEM4 UPK3B ZNF510 ASAH2 MTMR10 CERS1 SEMA6B CRISPLD2 TMED7 GOLGA6L7 DNAJC28 UBXN7 NPFF TTC7A FAM240A C2orf42 ZNF251 PCDH12 RGS1 LRRC14B SLC39A4 SMYD3 TSPAN5 LHX6 LEMD1 H2BC4 CCL24 WRAP53 RSPH9 USP10 TBCC F10 ARHGAP27 ACYP1 PODN LRRC20 CALHM1 KCTD1 EGFLAM ZPLD1 MTHFSD GLT6D1 TMEM141 DIP2A DDHD2 PLIN5 CACNB2 EEIG2 SPTBN5 MRFAP1L1 CLCA1 ZNF687 PMEPA1 CDK8 CLEC2B SMPD3 CALY CD6 PIP5K1A RNF123 RAN EIF2B2 MAT1A BACC1 CRLF1 RGS12 SPDYE1 IGFBP2 LIX1 GTPBP3 PPIAL4D TRIM42 PSG5 DEFB136 OR6K3 AJM1 CNNM3 SPMIP10 PHF19 VPS16 GFRA2 SLC39A13 EIF4E3 ADRA2A CORO7 RUFY1 CACNG1 CCDC51 KIAA0825 APOH

Column: Table_1.xlsx-S9-Unnamed_25
Genes (1188): SLBP SPAM1 OR1L4 TTLL10 MRGPRX1 H1-7 OR11H6 C1orf116 MAPKAPK5 PCDHGB4 TRMT10A SLURP2 CALU NDUFAF7 SLX4 SPACA1 EPHX4 ZNF678 FAM153A NDUFS4 CARD8 GLIPR2 KIAA0513 ANKRD54 RPS19BP1 DTL DNAJC2 ANXA6 CCDC190 ZNF197 EMC3 TESK2 TNFAIP1 LRRC23 CD44 GPR78 TTC5 OR14A2 G3BP2 GOLGA6L24 GPR180 MCEE LCK CEP57L1 INS CRYGD WDR37 NBEAL2 CABYR HPF1 ORAI2 ASPDH MYH8 CABLES1 CYBC1 ERGIC1 USP43 SEMA6C ANKRD45 TMEM232 RBM18 CCDC25 RD3 OR1A2 CCDC188 SLC26A6 EXOG PKHD1 GDPGP1 SYNM DCAF17 ARHGEF25 GTF2H4 ALOXE3 VPS37D CLN5 LINGO1 GAREM2 TOMM22 PCBP1 IL22 NPHP4 FCGR2B NSRP1 CCNYL1 E2F8 KCNC3 GNL1 PTPN7 HOOK2 PDYN YLPM1 NIPSNAP1 RAD51 CNOT11 GAD1 KRT7 RAD51AP2 OVCA2 CFAP100 CDC34 KRT18 OLFML2B PPIP5K1 ABCB6 RGS16 CDH4 BRPF1 FLACC1 ZNF506 TMEM208 ERMP1 SARM1 TMEM63C RHOQ TYSND1 CCDC112 ACAP2 GABBR2 PROCA1 EVPL AMZ1 LTAP1 GPATCH1 PZP ANGPT4 MICOS13 RNF181 FAM246A PSMD1 TMED10 KCNH5 CCDC180 TIGD4 PARD3B POU3F1 G6PC3 PAFAH2 GNPTAB BCL2L10 ANKRD55 ACSL6 H2AC1 DNAJB2 LAT2 ZNF473 GMCL2 PBX4 PCK2 C20orf96 DLG1 CLCN2 PCDHGA11 GLI2 TEX44 ENTHD1 LY6D WHRN KRTAP10-4 ANKEF1 PLA2G2E ENC1 KLF1 TRIM38 TDRD9 FAM24A ZNF22 NDRG3 RNF185 SERPINA4 PYDC1 OR13A1 HELZ2 CAPRIN2 BLK TNFSF12 ECHS1 MYMX DFFA HSF4 EPS8L1 RCOR2 CCDC32 SH3GLB1 KNL1 ZNF703 GLIPR1 TSLP CHPT1 FAM90A26 GRIN3B PSMD4 RTN4R VSIR GPR161 PRKAG2 MAJIN NTM RICTOR MRGPRD USP22 MXD3 ANKRD11 SRGAP3 THUMPD3 RPUSD2 NUTM2B NPC1L1 NRM DENR TNFRSF10B GDF6 SLC35A5 TSC2 GJA9 SDC3 CCDC33 COPS4 FUT2 PFDN2 ASB5 COQ8A GLS2 QSER1 FAM204A CSRP2 SALL1 LAMP1 TSNAXIP1 CHD4 SH2D2A FSCN1 CHKB NSL1 SPIDR TLCD2 KRTAP19-2 OR10G4 USP36 H2BC3 SLC38A10 NXN SHANK1 FRG2B LEO1 LRRC37B EPB41L4A CGB2 RNF187 H2BC5 IER3 TPRA1 B3GNT4 ZNF669 CHRD DYNLT2B SEMA4G FAAP20 KIF5C MAP4K4 MLH1 POTEM TET3 CDH20 NTF4 NMT2 H2BC10 ESRP1 ZNF883 ANO7 VWC2L SART1 SMCO4 SPATS2L KLHL38 ZBED11 KCP ATP6V0B DRC9 PRR7 HYPK PGA3 REN PDP2 PCDHGB1 MRPL53 MBNL1 CD70 IDNK ATOH8 B4GALT7 DHX29 DNAAF1 RBMS2 PTRH2 ARTN MARS2 SCNN1G CFAP95 AGFG2 SLC22A4 GAPDH VCF1 FRS3 TVP23B TMEM121 BCL2L11 DEFB129 CD163 DEGS1 SLAIN1 GARIN3 SOX30 TMEM143 ZNF608 OR1D5 LY86 CSPG5 KIAA0040 PDIA6 LCE3D ABTB1 IL6R UBE2Q1 IGSF3 HYAL3 PRRC1 ASB3 MUSTN1 EXOSC1 DGUOK PMS1 P2RY12 BOK SPRR2E PACS1 PRR23E STIMATE-MUSTN1 CFAP298-TCP10L CYP3A7 OXSR1 DEAF1 SHC2 MBD3 HAPLN2 RNASE1 PREX1 ZNF14 NAAA ARRDC1 KIF5A VCAN MEF2B NPDC1 CEP20 GFPT2 FBXL19 HBZ SCGB2B2 SPATA2L C22orf15 GTF3C4 FBXL8 AMIGO2 ATP6V0E1 ZBTB38 OPTC JUND RUMY4 MYH4 TM9SF2 TEX19 AURKB ZSWIM9 TMEM9 PCMT1 ERICH1 NSUN2 SCP2D1 KCTD7 CATSPER2 KCNC1 INO80B OR10T2 H4C7 CAMLG KCNJ14 TAPT1 SNRPC PTGES3 TMEM183A ABHD18 SLC66A1 PRR23C NDUFAF1 VPS28 KCNC4 FLG2 TMEM265 STAMBP CCR1 SLC38A3 ACTG1 INA PRKCD TYW5 SS18L1 SGTA CFAP44 ACKR3 LYNX1-SLURP2 TBC1D23 DNTT CYP27A1 KCNMB1 ADCY5 SUN5 DDX42 PRODH DUSP2 TRNP1 TRIM59 FAM90A19 PANO1 RPUSD1 SEC14L1 FAP CD5L ZNF484 SUZ12 CLUL1 PODXL2 MLH3 INHA URM1 CHLSN RIBC2 GPR108 STRADA ABCG5 LENG8 SPRN RPS25 FAM110C FBXW5 TAF11L12 SSNA1 EARS2 RAB3B KLF3 ACADSB MTERF3 NOX3 CENPN NUDT2 LY6G6C OR8D1 SIRPG NIF3L1 PRKDC SNCAIP ZDHHC3 C3orf22 LILRB3 LIPI TTF2 STOML1 SH3BGRL3 GPR27 FOXP1 ADAMTS2 BICD1 BSND CENPC AP1S1 RNF183 BSN C2orf92 CCDC63 DDTL HS3ST6 SPDYE11 AMBP RILPL2 TMPRSS2 FSCN3 ALS2 MAML2 NEO1 TMEM95 HEPN1 DECR2 PRLH RPS6KA2 ATP6V1C2 SFXN3 GTF2F2 DDX4 CSF1 SATB2 GIT1 SEMA5B NDUFA12 DNAI3 NLRP6 TMEM139 SFRP1 IL20RA EIF4G1 USP12 TICAM1 AFG1L MAPK11 ZNF695 JAKMIP1 TMEM50A OAF TUBB SNAP29 HSDL2 BBS4 ZSWIM5 ARRDC5 RNASE7 GEMIN4 CTU2 LRSAM1 ZC3H11D STRIP1 NHERF4 DELE1 NEK1 ESR2 MEF2A CCNY SYNPR PALMD FJX1 ARHGAP11A-SCG5 TNKS2 OR10G7 TLE1 CHSY1 LDHC ELOVL2 MAPK4 C2CD2L MARS1 MRPS24 LIFR DDHD1 PPM1G ISM2 CBX8 SNAP25 ZNF141 SON FASTKD5 TIAL1 ALPI CTF1 CLCNKB ATP6V0A4 SLC71A1 SLC4A11 TAF7 OR2M3 HEPACAM USP17L25 CCDC157 RELN UTF1 TRAPPC9 COL4A1 CNTNAP2 TRPM2 SLC22A31 GBE1 CORO7-PAM16 USP17L2 GPR37L1 TNRC6C NUP85 TBC1D14 RGS20 TRIM65 SCARF1 SNED1 PPP1R15A DMRT2 TAF11L2 MYD88 FAAP100 BMP7 NFIB TBATA PDPK1 COL5A2 PRCC COPRS CLK4 CCNT1 TLR2 NELL1 IGIP RIMOC1 GRID2IP EME1 FANCI MEGF11 RGMB HMGCL RNF152 NFIL3 KY CEP162 VSX2 TLR3 RAB19 GPR12 TTF1 HOATZ FOXP4 TTC21A DAPK2 NDUFS2 PCDHB10 FAM120A CDC42EP5 SHISA4 PRR33 C6orf47 GLT8D1 PSAPL1 MAN2A2 SEPTIN10 NAA80 WASF2 AHSP TRPV6 ZNF200 PSMC2 MTERF4 FXR2 SLC25A51 CARD19 FCER1G LAMP3 BPIFB4 CIB1 ZNF865 ITLN1 URB1 SUB1 ZSCAN10 ZNF705G GARIN1A LEKR1 PFKL LGI3 SCARF2 PSORS1C2 TRIM14 TSPYL5 CORO6 NRBP2 HOXC11 SLU7 PHF21A SLC7A1 NBPF8 TLR10 RNF26 C8orf44-SGK3 GSG1 COL8A2 TSPAN10 OR6J1 ADPGK SLC23A3 BMF ARIH1 PHF23 CST2 SLC22A7 SLX1B HRCT1 YJEFN3 H2AC4 SLIT1 FTL TP53BP1 CMSS1 IFT20 FIP1L1 TAF11 FAM131B SPMIP7 HYCC2 SLC5A12 FBXO21 MIEF1 RPS3A DMRT3 UCMA ALKBH5 NRXN2 CYGB NQO1 DPEP1 ABHD5 NUP54 HS3ST2 DENND6B PPIG SAA2 GPANK1 RAMP1 F2RL1 GSN SULT1A3 B3GNT5 ENDOV GDF9 CABP5 ZBTB39 LMLN SPRR4 WDR20 MMP20 C5 NAT16 G3BP1 DBN1 SLC6A13 TMEM250 EVPLL ACAP3 ATG7 DTX3L MARF1 PKN3 LINGO2 IARS1 PRSS48 LMF2 KANSL1 JAM3 KREMEN2 GBX1 CSNK1G1 DHDH SLC8B1 RIMBP3 TPCN2 CAPN7 SH3YL1 ANKRD16 COX4I1 GCSH ALG12 PTRH1 ZNF727 MST1R ORMDL1 KRTAP12-3 SPPL3 PHOSPHO2 STPG3 SCN10A SLC22A13 ANKRD13A LIME1 BTD LAMC2 UBE2F EXTL1 PPP1R18 SUMF1 WDFY4 C1orf52 CACNA1E TSLIG2 STK36 SRD5A1 SSBP1 CAMSAP1 CDK6 CALML3 TNFRSF17 CREBBP IGFALS PLEKHG4 TEAD2 C19orf81 TULP4 NPR2 KIAA2013 BID LCP1 CYCS SCLT1 PRKCE MMP10 FAM178B SUPT7L MRPL57 OARD1 HTATIP2 IER3IP1 GALR3 IKZF1 SPRR5 PBOV1 PRSS2 TARS1 GCDH WDTC1 C1QTNF5 ZNF502 ATP2B2 RPS14 OR5BS1 DNAJB11 SLC49A4 LRRC14 NAALADL1 MIPOL1 CD9 ANAPC7 HMOX2 PHLDA1 VPS37B GOLGA6L9 PIGV FGF19 PPP2R5B PERM1 C4orf50 CDK9 LTO1 MISO1 GPER1 REEP6 PIP4P1 USP42 GGA3 EED POLM ABT1 SMARCC1 C11orf97 ZDHHC4 MAP1LC3B2 SPRYD3 FAM162A VAV1 TMEM161A RIMKLB RNF11 PGPEP1 RUNX3 PICALM FGFBP1 LIAS OLIG3 EEIG1 TRAIP NDUFV3 DCHS2 RPL9 DKK2 FADS6 BEST4 WNK2 DSCAML1 MYEOV RNASE4 C2orf81 SMPD4 CERCAM NPIPB8 SLC26A9 RPS6KB1 FKBP1A BOLA2B FREM1 PKMYT1 FOXD4L6 GTF3C5 ANKRD35 ALDOC HADHB FAM90A15 ISLR NRBP1 TRPC1 ZNF160 GLIS2 SP140L CYP2J2 MAF MGMT TCTN1 NFKBIE PGA4 RNF103 SULT1A4 KRTAP19-4 CST6 TMEM128 ZNF281 MYO1H SPDYE16 ZKSCAN5 TALDO1 CPNE9 DLX1 PDXK TEX50 CFAP97D2 OR8B2 KIF21B HTT HAVCR1 DCTD MSC RNF214 MCPH1 GGT1 OR4B1 SERPIND1 DDT PHF21B SEPTIN12 PCDHGB7 PLA2G2A KLHL28 ALDH7A1 DYNC2LI1 ESM1 IFT46 TEDC1 POLN KRTAP19-7 INSRR LRBA NR2C1 PEX1 TRPV4 ZMYM4 KCNJ18 GPX8 SBDS NOL9 SULT2A1 PPP1R12C PHF20 SERP2 SYNE3 LOXHD1 SNX5 PGM2 DONSON MPP4 OR6F1 EIPR1 KCNMB4 PROX2 DCTN2 C14orf119 TLN1 ACOT4 IVNS1ABP RAB24 ZSCAN25 ADGRB1 DUS4L SASH1 KIAA1755 TAF11L9 KLHL20 FGFR2 CBX5 KRTAP10-8 DYRK3 SLC35C1 JAKMIP3 CPLANE2 CYP11B2 KAT8 SKIC3 TRIM55 TARM1 CACNG5 MOCS2 NRARP IGSF11 S100A11 OAT FBXW7 DEFB118 PRDM5 ATCAY ARHGAP40 SMCR8 OR4K13 CYSRT1 LRRC28 GPR25 SMIM23 SH2D4A SPINK2 FOXL1 CRIM1 UAP1 BORCS6 SPRYD4 RBM15 RPN2 ATP6V1G1 ZNF860 MUC3A CD200R1L FAM124B FHOD1 SMIM29 FAHD2B LTA SUSD1 MRPL54 KIAA1217 SLC6A1 MRPS6 C18orf21 HSPE1 SLC25A45 TRADD NPC1 ZNF707 LDLRAP1 CIZ1 SAMD15 STRN SACK1H DLGAP3 CXCL14 EVA1C ELL3 ZNF628 EHD3 AKR7A3 SIX2 TREX1 FKBP2 FAM117A CEP295 HEATR6 CDHR5 TGOLN2 CEP192 TNP1 LCAT GPR19 COL15A1 RHBDD2 PPP6R1 TTC3 ARPC1A GCSAML ATL3 IBA57 TCFL5 OR8B4 SLC35A1 GPR6 ZNF467 OAZ1 ZNF223 ZNF705B MROH5 ZFR ESR1 PAX2 VSTM5 LMTK1 SCRN3 CYP3A7-CYP3A51P GLRX SHOC2 GADD45B KIF25 HMCES SLC2A2 SAMD3 GTF2I TPH1 GLIPR1L1 KLC1 ELFN2 LRP1B BMERB1 UGDH FAXC VWA3A OR5C1 DKK4 IPO8 PARD6A C9orf72 STK32C CSRP1 CERKL FOXR1 HNRNPF NCAPH2 ATP8B3 MPV17L2 LMO2 FOXJ2 SMARCD3 PBK KMT2A MCM3 ASIC4 RELL1 C1orf159 MACO1 RPP25L CWF19L1 YJU2 RELL2 MS4A14 GRM3 USH1G LURAP1 PTPRB ODF2L LILRB1 PLCD3 IFNAR1 UCKL1 CCNO RAB26 RPA1 MYOM2 HIPK3 TMEM169 GALNT9 TEX101 FSBP ALDH1L1 TIGD3 TMEM106C SKP1 SMIM42 ZNF234 ZDHHC11B IRF1 HCN4 GOLGA6L2 PDCD6 CD276 ABHD16B TNFSF11 TPSG1 LY6G5B MLXIP RHPN1 CNOT3 HSPH1 CPT1A CA13 IGF2R HSPB1 GPR160 ZG16 PLPP1 RHPN2 LGALS9B BKGD FERMT2 SAFB PRELID1 RYBP SEC14L6 GJC3 SGSM3

Column: Table_1.xlsx-S9-Unnamed_26
Genes (1190): ZNF624 ARL14 GRAPL ARL17B CLDN10 CD52 CLPSL1 PCDHGA4 CCDC12 OSCAR GNPDA1 FKBP3 SEH1L H4C6 QRFPR SLC39A2 DHX35 ANKDD1B RECQL5 SPMIP6 KPNA7 CPT2 AGMO DNAJC11 FSD2 PYDC5 TPRX2 PCYT2 PTCRA OTX2 TXNDC17 PRUNE2 PCDHA4 CHCHD3 NUGGC DPYSL5 RLN2 MTCH2 NMU AMIGO1 CSE1L GPR148 IFI30 GPSM2 APOBEC2 PALD1 METTL5 ABHD12 CHUK UQCRQ TGM7 CRYBB3 BUD31 ETV3 RPRD1A GLTP TCHHL1 RNMT DNALI1 ACOT11 VSTM2A ATAD3C UTP20 KLHL27 TNIP3 PIGH FHIP1A RAB40B EXOC7 MS4A1 PSG11 ADAD2 TANGO6 TRRAP IGSF21 SPSB2 ARPC5 SPTA1 DLGAP4 ZWILCH SMIM20 GAR1 RPL37A SNRNP40 RGPD3 CREB3L1 RAP1B S100A4 ETNPPL RNF133 HIVEP2 SGPL1 SLC7A14 PRDX5 NDUFA13 ABCC12 SHARPIN PRKAR1B H2BN1 CFAP73 TTLL13 FAM193A PAGR1 UGT2B11 CD1E CCDC149 ABCF2-H2BK1 LCE1A GPR87 MED9 TM6SF2 RHOA R3HCC1 SRF ATP8B2 ZBED4 KCNN3 SLC61A1 TMEM8B REXO1 TNKS FCGR3B LRG1 EVX2 PGC GANC CDC37L1 NGEF UBAC2 S1PR3 ABCD4 ANKS3 CYB561D1 GALR1 OR6B2 CHRNB3 PVRIG TEX26 TEN1 UBN2 SIK3 SPATA31F3 ZFTRAF1 LRRC26 ARF5 FAM221A DNM1 PEBP4 PPIAL4F SYT3 PARG CGB8 SLC12A7 CUZD1 SRP14 CRX ETV7 TBC1D10B DMC1 NRXN3 OR6Y1 KRT71 SLC6A17 SLC17A4 SNW1 MAP3K6 INTS10 C14orf180 MCAM PTPN14 FN3KRP MIP VPS26A MARCO MTNAP1 PAFAH1B2 ZNF782 ZBTB7B RFT1 TMTC3 H1-3 PARP14 MGST2 ERVH48-1 ABCB9 CHD7 TAF13 CROCC2 SETD1B TMPRSS11D STAT6 FOS GSDMD ANAPC2 SEMA3B KLHDC9 CATSPERZ PAN2 MRPL21 LONRF1 EPO PPP3CC MCMDC2 KRTAP13-1 MARK3 VSTM2L AKAP12 TRMT44 ASCC2 SLC22A3 PRKG1 MRPS18B FGFR3 CKMT1A BAZ1A MAP7D1 ANKRD9 FBLN2 RUMY3 BUB1B-PAK6 SLC34A2 ADAM11 CEP170B CEP131 TRIM73 POU5F1 MT1X MAN1B1 RBM47 PTTG2 TNNC1 CIMIP3 UBE2K CGAS SNTG1 TRMT13 PCGF6 CD68 CUL9 IL5 CRYGN FGFR1OP2 IFITM3 NPL LYPD5 USP17L15 RHOT1 CACNA1I SLC6A6 SNX6 NIPAL1 ZNF593OS RGS11 CIDEA BAG4 NANOG SPICE1 CAPG EEF2KMT FRMD8 GPR88 TXNL1 ZNF735 RAET1G NCF2 HSPA1B MSL1 IP6K2 MTRF1 VCAM1 EML4 DPY19L1 EQTN RARRES2 CANX RPL10L OXER1 CILP2 ZNF783 PPL ANO3 DDAH1 ZNF316 GTF2F1 UBQLN1 AVP ZNF853 NCR2 MAP3K12 HSPB3 GCSAM TXLNA NOB1 GML OR1L8 NRL CDH26 SCRT1 ZNF33B PGLYRP4 PSMD13 MAP3K11 PRSS35 GOLGA6L22 SCO1 WNT2 OVOL1 MED31 GRIN2C TMEM44 MRPL1 PSMD12 PDLIM2 HAT1 TBC1D9B KIF24 DIS3L HMG20B GPR68 WDR89 DNAAF3 HAX1 MICOS10-NBL1 PDPR IFT22 IFT140 CD74 NWD1 H2BC6 RRM2 HROB TSPAN9 TPM3 PLEKHH1 RBM6 ZNF576 EMSY TAS2R1 PIDD1 ITFG1 ZMAT2 MUC5AC BAG3 RMDN3 MIER3 POLR3GL CIRSR SPDYE2B SYT2 OR11H2 REC114 ELMO1 STAT4 SP9 SLC30A2 MSANTD5 SSC5D HINT1 REV1 FASTKD4 CECR2 MIF BAHCC1 FAN1 CNOT2 GFOD1 AP5Z1 ST6GALNAC1 TRUB2 C5orf58 PPOX SRL ZNF573 CCDC80 SCAMP2 SLC39A5 ADCK1 TPM2 SCO2 MUC4 SLC33A1 C10orf88 TDRD3 CD81 CDH1 IGLL1 DYNLRB2 PDCD4 ACIN1 FUCA1 RHBDF1 PRR23A SEPTIN11 SRGAP2B DHRS7B ADPRHL1 HDGFL3 TNFRSF10C TOGARAM1 VHL PSMD5 FEN1 NKX2-5 FGD6 PER2 DDX59 SLCO3A1 ERAP1 MT1M SMIM39 RIPOR1 CTTN TNPO2 ADORA1 L3MBTL1 NEIL2 ATMIN ELF5 SRI TMEM89 RRAS TUBGCP2 OR1K1 MRAP2 KCNG1 RNF168 ZNF556 ANKDD1A GPR137 ELAPOR2 RBM34 NEK8 PABPC4 LPIN1 CNTRL KRT76 SLC16A10 ZNF250 B3GNT7 FLYWCH1 BAALC ANKRD52 MYBPHL SDF2L1 ARHGAP29 RBM11 MMS19 FAM151A CD84 AP2M1 CCDC158 DDRGK1 SLC7A4 NLRP9 ZMAT5 ATXN2L SLC7A6OS APOD TEX29 PBRM1 FPGS VSTM4 CBX4 PLEKHJ1 KRTAP23-1 INTS8 NCOR1 LILRA2 DISP2 CHRAC1 C6orf120 PLEKHF2 CYP1A1 NUP210L FAM229B PLLP KCNF1 GINM1 MAP3K5 KIR2DS4 SOSTDC1 KIF12 SNX19 FOXE1 ZDBF2 DRAM1 JMJD6 CYP3A43 SLC35F4 AUNIP KRTAP20-1 FAM174C TSR3 LAYN EAF1 SOX21 DYNLL1 CRNKL1 CETP DMRTB1 RTL6 AKR1C4 TULP1 PHC1 TSTD2 UQCRB ARHGEF12 DTX1 PRELP SLC25A41 CEACAM20 OR1J1 SLC25A48 DHPS KRTAP6-3 FUT6 OR10AD1 SPRR2G SIDT1 CCDC3 POTEB3 RESF1 TXNDC12 CRACDL PNPLA7 ETHE1 EIF5A PRR23B PPARGC1A DMAC1 TMEM256 KNDC1 CHIC2 TMEM150B SERPINA11 ORMDL3 H2AX ZNF233 SP110 EHBP1 ULBP1 TMEM11 CRIP3 PNRC1 PNKP C11orf91 PTGES CADM4 DSN1 TIMELESS PRMT5 UBE3B BBS5 ZNF664 MTDH DEFB105A TMEM184B ARID3A LONP2 DLX4 KRTAP5-4 C5orf52 YTHDC1 ZNF224 HJURP ARCN1 NDUFB8 ELOA ANKRD27 AHCYL2 SBK3 PROKR1 PAX4 LRRC3C C1orf122 IL2 B4GALNT4 TMED2 BMP10 MYBPC3 PRSS3 RNF222 KBTBD13 EEPD1 PPP1R35 TRIM29 TMEM130 ZSCAN30 CDH3 NFASC DAZAP2 AKT1S1 NUF2 PDXDC1 RASA3 VPS13D COL25A1 PAFAH1B1 COLGALT2 GABRA4 PEAK1 FAM222A SH3RF1 RHBDL1 CCDC70 SEPTIN5 RIC1 CREG2 EXOC3 TMPRSS9 KCNS3 MCRIP2 TIPE3 ARAP3 TGFBR1 PHKB GRIK4 PAQR7 STAT2 SPCS1 NT5C MAN2B1 LILRB4 RPRD1B MZT2A OPA1 SRR POMC DCAKD SOX8 FANCM FAM47E ZBP1 POMK FAM20C AAMP SLC16A13 SPDYE9 DYNC1LI2 DLEU7 DCUN1D2 ABHD11 GABRR2 PKNOX2 COMMD5 STK25 TMEM240 MGAT3 VWA8 ABTB2 SH3GL1 CROT MCU EFNA4-EFNA3 MAF1 EXOSC6 SF3B1 BBIP1 TTYH2 APOC3 STAR LRRC75A KRTAP20-3 FBXW9 SNRPE ARHGAP30 KLF11 TRIM9 MOB3B TEX36 SERPINB3 CCDC92 UBOX5 ITGA3 BAIAP2L1 AMER3 HPDL CDH17 ERICH6B MCOLN2 PPFIA1 ALDH3A1 TIMM23B PCDHGA12 DUSP5 KCMF1 TRPC7 PDCL2 TPPP2 ZNF74 AARS1 SLC35G4 STX1A CEBPE VTI1B ZBTB21 AMOTL1 ERH KDF1 RAB4A ACVR2A TMEM107 KLHL17 ATP11A PANX3 SLC16A9 ALPK2 FGF3 SPON2 LGALS3BP ADCK2 ADPRS KBTBD7 TDRKH LMOD2 DNAAF19 IFITM2 TMEM273 FOXF2 ARSK MAP6D1 SLC46A3 PPP2R5A UBE2N MRPL41 RASD1 CFAP92 MPC2 PNRC2 GID8 GABRP FBXW12 CNKSR1 TBX1 PSMG3 SLC26A4 TINCR ANKHD1-EIF4EBP3 SELENON CSTA SLC35E4 PDCL FSD1L NACC2 VRK3 KCNJ15 RUNDC3B KLHL5 PLIN4 PPIL3 TKTL2 SLC46A2 HAVCR2 FNDC9 HENMT1 TMEM102 PDRG1 RMND5A OTOG SLC16A8 VPS33A RCN2 TMEM26 RABEP2 ZNF655 KLHL36 OR6K6 NAB2 VMAC ARPC3 RFXANK CCNI2 MPC1 RPL5 PIERCE1 DIPK1B SMCO1 ATP5MJ HERPUD1 MED16 TECTB RNF24 LEMD2 GRK7 KRTAP10-9 LAMA4 ALG1 MATN1 INSIG1 WIPI1 MSRB1 TESC GNAI3 ZDHHC7 THADA ATP9B SLC7A8 LNPEP E2F4 LYRM9 GLRX2 MMAB CDKL3 HSPA6 C2orf66 PDE6G RSBN1L PRRC2A SLC6A3 PCDHB8 TBP PDZD9 DEPDC7 UBAC1 PRSS50 TYW2 FRMD3 MDFIC2 SIRAL2 MUC20 SLC30A7 ATP2B4 CUBN NOP58 ATP13A3 AOX1 FCRL1 CEPT1 DEXI LY6S SV2B DRD4 MGLL TMPRSS11F MMP13 AANAT ZBTB18 BCL6 RANBP6 SCNN1D GNA11 SUMO2 HINT2 LCE5A ABCC1 ASPSCR1 AXIN1 KCTD11 COA8 CBY3 FAM90A24 STOX2 GRB2 ZNF599 HSPB2 RASSF4 KASH5 HTRA1 ALKAL1 EEF1D KIF2C PIK3R3 BCL10 MTSS2 SKIC2 CYP4V2 PPM1H IRF7 DSTYK OR4K3 NMT1 SPATS1 MFHAS1 RGL1 OR1L3 VTA1 ARFGAP1 ZNF48 NDC80 ABCB4 UBE2T ZNF385A LAPTM4B GJC2 DUSP22 SLC4A1 KLRG1 MSLN CST7 TMEM247 MEGF9 PHKG2 IPPK SYT16 PUS10 TNFSF12-TNFSF13 SEPSECS METTL26 C6orf136 UBAP2L THY1 NKX2-8 PACSIN1 SCD5 HLCS DENND3 RPL26 CNPY4 JAGN1 IGDCC3 BCAN RTN3 FGL2 APOBEC1 ZNF485 DPP8 SDHAF4 CNTD1 GTSE1 ANKRD40CL KPNA4 LAIR1 CASKIN1 SELENOK PSAP ERO1A ANKRD23 ADAM8 PRDM13 KLF13 PRICKLE4 GPATCH3 PRR9 GPRC5D MUC22 RAP1GDS1 STYX KRT5 POLA2 UBE2B USP3 POM121 POLR2H SP140 IDO1 SSTR2 DDIT4 STPG2 NFIX CCN1 HES2 DESI2 H2AC25 C3 FOXC2 FAM90A7 PCDHGA6 ZNF180 VGLL4 SGSM1 MORN3 SLC11A1 CMC2 NREP NKAPD1 SLC43A2 CEBPZOS SIRPB2 ARL2BP GARIN5A MYG1 TUBB4B TAF4B CFC1 SLC35G6 ZNF107 GNA14 TCL1B SPACA3 NVL TSSC4 USP17L29 IL20 MT1A RGS3 ZNF32 PMPCB GRHL1 PANX2 GPR150 ADIPOQ C2orf76 B4GALNT1 DAND5 GCAT ZNF397 NR2F6 PGBD5 IHO1 HIF1A GIGYF2 CCDC18 FSTL4 BRD7 TNFSF8 CDH10 R3HDM4 IYD FCGR2C ARFGEF3 AP3S2 PLAGL2 RPS15 KRTAP10-7 ZNF555 IFT172 NATD1 ZDHHC20 AZU1 LRRFIP1 KLHL22 OR2T33 TIA1 STK11 NOMO1 HSP90AA1 TP53TG3F KCTD13 RAB43 ATOH1 ZNF3 TEKTIP1 COX4I2 CRELD1 FHOD3 H2AC8 SEMA4C CHAC2 PIGF GSTM3 KCNA10 ROBO4 CARMIL3 DGKQ FBXO2 TEKT5 ING2 SPDYE15 TNFRSF4 TESMIN ITPRID2 GOLGA8S PXYLP1 ODC1 WNT11 GPR153 MB21D2 TP53TG3C LSM12 DEFB125 TMEM198 UNC50 AGPAT2 LHX5 PARD6B MARCHF11 RELA HACD3 NLRP2 SHANK2 TCTN3 EPS15L1 ZBTB6 GCLM FAM107B COL8A1 PRDM15 ACCS TCP1 ASPNAT PIK3C2B GNB1L MYT1L WFS1 KRTAP5-1 BARHL1 TPRX1 ZNF513 XAF1 VPS51 C6orf15 FMO5 PPP1R1C CCDC74B ARID4B CRPPA DENND1C C6orf118 ARL9 APBA1 STARD7 MYO1D KIF27 CYP19A1 GTF3C3 PIEZO1 OR6V1 CIROP BPTF COL20A1 TMED9 C18orf32 NPW NUCKS1 FEZF2 FLVCR2 ATF7IP FZD7 CCM2L PTS TMIE EFCAB9 LCE2C DBNL CCT6A CATSPER4 ASS1 IFFO2 GFUS IFFO1 SNAP47 THAP7 SDC2 ZYG11A H2BC8 SHANK3 FAM90A12 TTC16 GNA15 LRRC30 DEDD RAPSN ZNF337 ITGAX UPF3A HCRTR1 OR14A16 EEF1B2 TTLL8 RAPGEF6 PHLDB3 CAPN5 FMOD ZP2 PPP1R14C RAP2A RIOX1 PUF60 RALB RBAK-RBAKDN NDUFS1 PYCR3 XYLT2 USP17L12 ARHGAP39 FGF17 SMYD4 BRD10 TIMM8B CYS1 MCM10 PDCD1 FCAR LST1 RAB37 GCK OR4M2B RANBP1 CBLN1 MLXIPL ACCSL PCOLCE NAA20 SEPHS2 FBXL18 GLI1 LCLAT1 KDM5A UNC119B YIPF1

Column: Table_1.xlsx-S10b-Unnamed_14
Genes (480): WDR35 NFAT5 TMTC1 ARID4A MSRB3 MYT1L ITGA1 AQR IPO11 PCDH17 TMX4 CNTLN TRAPPC9 ANGPT1 SLC4A10 XPO4 TCF12 AGL DIAPH1 PTGS2 COL21A1 MAP3K20 SLC25A40 EIF2AK3 RIC1 RAB11B ULK4 UBA6 OR2L13 ZFPM2 ARHGEF12 PDCD10 USP45 UMAD1 NOL4 C4orf33 ATL3 PPP4R2 PLCL1 FCHO2 RIMS2 MDGA2 TNFAIP6 RPS6KB1 SORBS2 PCED1B ITSN1 HDAC9 TANC2 KATNAL1 LPAR1 TCERG1 BAZ2B GSK3B DEPTOR GRM1 SRGAP2C BBS7 NF1 PRMT6 HSD17B4 EPHA7 SPCS2 VPS13A ZNF148 REL TRPS1 NSUN3 DCLK1 TMEM65 FSD1L LSAMP MAN1A1 DACH1 PPARG MMS22L ORC5 DNM3 ADK TYW1 MIDN MINDY2 PAFAH1B1 COPS6 PLCH1 CYB561 ACTG2 TSPAN2 ATRNL1 ERBB4 SUGCT RYR2 CMTM6 COL12A1 ACBD6 C2orf76 SLITRK1 CNTNAP2 VPS13B CEP120 PCDH18 TMEM135 SDK1 PCDH10 PLCB1 ANGPTL4 PJA2 LMBR1 ELAVL3 SLC25A26 SLC41A2 SNX11 KCNT2 TRPC4 CDK14 EYA3 SMARCAD1 AIMP1 BORCS5 STK32A STRN3 ABCA1 PRKD1 PTPRT SOX5 RALGPS2 BICD1 FAT4 RAP2A SEMA7A SMYD5 VAT1 MAP2K5 NCOA5 GPR158 MLLT3 PMS2 UHMK1 TPK1 AP3B1 ERC2 CDH2 PDGFC LMBRD2 ZNF292 PRPF40A NEDD9 ZDHHC6 USP15 ITGA9 PRKG1 HSD17B12 CAST LAMA2 CHML DIO2 TOX3 CLEC14A SEMA6D NUP214 NKAIN2 GAD2 CEP350 ZDHHC4 ASB3 TMEM131 PTPRD SPOCK3 DPP6 CXADR IPO8 GTF2E2 NME7 ARHGAP42 JAK2 HNMT PCDHA1 PRKACB MGST1 ROBO1 EPHA3 SUPT3H RNF115 PIP4K2A ZWINT TRPM7 NOVA1 P2RY12 CNEP1R1 GUCY1A2 ADRA1A PIK3R1 RBMS3 SLC30A9 FRZB WRN DENND1A DRC11 NEGR1 COL11A1 KCNC2 PLD1 HPSE2 AP3M1 SCAPER ASXL3 COL5A2 SLC38A11 IMMP2L KCNH1 INPP4B STIM2 FAM135B LRFN5 CNTN3 HECW1 USP47 FBXL17 RARRES2 MRPL17 INTU MYZAP ZNF280D POC5 FNIP1 SPRTN PCDHA3 MAN1A2 EPM2A CDC73 UNC13C PCDHA4 QSER1 GPR85 PLA2G4A MTHFD1L ZNF644 KIF16B LGR4 NR2F2 FSTL5 TMEM59L SSTR1 DDX52 ICA1 MCTP1 UNC5C RELL2 NCAM2 GPATCH2 MPDZ CNTN5 SULF1 COPB2 PHACTR2 THSD4 ASCC3 TJP1 CWF19L2 CDC42BPA TBC1D32 SPRED1 FIGN CHD9 CCSER1 PIK3CA TTLL11 RB1 ROBO2 SLC35F3 RNF19A TMEM74 TNKS COA1 URI1 SCAF8 ZDHHC21 CENPW TMEM33 GRIN3A CRIM1 MANEA AP1S3 COCH CALCRL CWC22 TOM1L1 EFNA5 NEO1 PSMD14 ZFAND6 STK3 CDKAL1 DPH6 METAP1D FUBP3 PACRG COQ4 MTX2 OSTF1 EMCN STXBP5 ZNF98 CDH12 SLC17A6 GABRG1 PDS5B NAV3 SPAG16 SLIT2 SEMA3E PCDH15 GBE1 DLG2 EDEM1 BCHE FBXO11 MRE11 PICALM IPO7 TRERF1 HGF RBBP8 HEXIM1 MAPRE2 TJP2 CCDC102B PHACTR1 ANK2 GAD1 PLOD2 CPS1 PHF14 GRIP1 STAG1 DAAM1 AASS DPYD IFI16 MED13L PLA1A SEMA3C ZNF385B GALK2 AKAP9 KCNMB2 ERCC1 SLC7A11 DSEL GABRA2 GRID2 HEATR3 FSTL4 BPTF GPC6 NMNAT3 REV1 FOXP2 ARB2A ACSS3 ATE1 IL1RAP POT1 NRG3 DLGAP1 FMN1 TBC1D19 ATM TMTC2 CDH18 CD34 PCDH9 KCNH5 RPGRIP1L AFF1 UFL1 CSMD1 NR3C1 ELP4 ALCAM XPR1 DMXL2 ZNF804A VMP1 MBD5 LHPP SLC35F1 SLC40A1 SPHK1 ARPP21 RNF217 EPDR1 FOCAD COL9A1 NLGN1 NNT PRSS23 FRMD6 CNTNAP4 GPBP1 EDN1 CTNNA3 CCDC171 SPAG9 STX7 NDFIP2 GOLGA4 KCNJ3 LRP1B GRIK2 SPATA13 TRUB2 BACH2 NELL1 EXOC1 EXT1 RERGL GPHN CAND2 PAG1 FHIT ZNF521 ATXN10 ACO1 SLCO1C1 ZBTB20 MAML2 CNIH3 TENM3 SEL1L3 CAPRIN2 CYGB PRR13 NAF1 PRR16 RNF103 SNORC CADM2 REST NUDT6 GABRB2 PPM1N BICC1 PLXNA4 LY86 CORO7 BMPR2 EXOSC9 SMURF2 FARSB ETAA1 CALB1 TMEM38B CYP7B1 ZYG11B DTNA SLC8A1 KLHL1 ADAMTSL3 CAVIN1 CFH DYNC2H1 CDH8 CADPS DMAC1 LSM8 MC4R FREM1 RNF182 MACROD2 UBXN2B GPC5 IKZF2 LRRC49 NOB1 THRB LRAT ANGPTL1 ASTN2 KTN1
